Paper: PMC4019864
Source: Rummagene, which extracts columns of genes from supplementary tables. Genes are given as human symbols even where the study used another organism, and not in the table's order.

Column: fonc-04-00103.nxml--Target
Caption: a spectrum of histologically distinct tumors that also exhibit differences at the molecular level (**1**)  Published biological therapies in TETsSomatostatin receptorHDACIGF-1REGFRVEGFVEGFRPDGFRKITSRC
Genes (7): KIT, EGFR, PDGFRB, HDAC9, VEGFA, SRC, KDR
